Paper: PMC8795897
Source: Rummagene, which extracts columns of genes from supplementary tables. Genes are given as human symbols even where the study used another organism, and not in the table's order.

Column: fcell-09-801200.nxml--Name
Caption: modifications typically inhibit target protein function, which suggests a direct regulatory role (refer to **Table 1**)  Overview of PARP family structure and basic functionPARP1PARP2PARP3PARP4PARP5aPARP5bPARP6PARP7PARP8PARP9PARP10PARP11PARP12PARP13PARP14PARP15PARP16
Genes (15): PARP1, PARP10, PARP11, PARP12, PARP14, PARP15, PARP16, PARP2, PARP3, PARP4, PARP6, PARP8, PARP9, TIPARP, ZC3HAV1
